Paper: PMC4453953
Source: Rummagene, which extracts columns of genes from supplementary tables. Genes are given as human symbols even where the study used another organism, and not in the table's order.

Column: bjc201519x3.pdf-0-Gene_symbol
Caption: Click here for additional data file
Genes (17): POLD1 RFC5 RPA3 LIG1 MCM6 POLA1 MCM2 MCM7 RFC4 MCM4 PCNA POLD3 MCM5 MCM3 PRIM1 POLD2 RNASEH2A

Column: bjc201519x3.pdf-1-Gene_symbol
Caption: Click here for additional data file
Genes (25): MAD2L1 MCM2 CDC25B GADD45B WEE1 CCNB2 MAD2L2 CDC20 MCM6 PKMYT1 PCNA BUB1B MCM7 CDK1 ANAPC11 MCM3 BUB1 MCM5 PTTG1 SMC1A PTTG2 MCM4 CCNB1 CDC45 CCNA2

Column: bjc201519x3.pdf-2-Gene_symbol
Caption: Click here for additional data file
Genes (10): MSH6 RPA3 POLD1 POLD2 MLH1 RFC5 PCNA POLD3 RFC4 LIG1
